Paper: PMC5312658
Source: Rummagene, which extracts columns of genes from supplementary tables. Genes are given as human symbols even where the study used another organism, and not in the table's order.

Column: NIHMS846927-supplement-S_Table_1.xlsx-Sheet1-Table_S1_Differentially_expressed_genes_DEGs_identified_from_both_RNA-sequencing_and_microarray
Caption: between the two methods. We identified 220 significant DEGs in common with both platforms (**Table S1**)
Genes (218): A2M, ABCA1, ABCA4, ABCG2, ADAM23, ADAMTSL3, ADCY5, ADD3, ADGRD1, ADGRL4, AGR3, AKR1C3, AMOT, AQP3, ARHGAP24, ASCL1, ASIP, ATOH8, BAMBI, BIRC3, BMF, BRINP3, BST2, BTG3, C3, CA8, CALCR, CAPS, CCDC85A, CCL2, CD36, CDH26, CEACAM6, CEMIP, CEND1, CFB, CFL2, CGA, CHRD, CNTNAP2, COL12A1, COL3A1, COXFA4L3, CPS1, CPXM2, CSGALNACT1, CXCR4, CXXC4, CYP1A1, CYP26A1, CYP4X1, CYRIA, DCLK1, DGKG, DIO2, DOCK10, DPF3, EFNA5, EGR1, EHD2, ELOVL2, ENTPD8, EPHA3, EPHA7, FAM149A, FGF13, FHOD3, FOS, FSCN1, FSTL4, FYB2, FZD8, GJA1, GJA3, GJB2, GLI1, GLRA3, GPC6, GPR161, GPR162, GRAMD2A, GUCY1A2, HCK, HDAC9, HMCN1, HMGCLL1, HOXB3, HOXD8, HRH1, HYCC1, ID4, IFI27L2, IL20RA, IL32, INHA, IRS2, ITGA6, ITGB8, JAKMIP2, KCNK2, KCNS3, KLF7, KLHDC7B, KLK11, KLK8, KRT2, LAMB1, LAMP3, LCN2, LHFPL2, LIMCH1, LRFN5, LRG1, LRRC4C, LTB, LXN, LY6D, MAB21L4, MAOB, MARCKS, MARK1, MICAL2, MID1, MMP16, MSMB, MST1R, MYCN, NCAM2, NECTIN3, NEXMIF, NKAIN1, NMNAT2, NOD2, NPNT, NR3C1, NR4A3, NRXN3, NUPR1, ODAD2, OLFML2A, OLFML3, P2RY6, PAH, PARP8, PCDH10, PCDH17, PCDH7, PCDH9, PDLIM3, PGR, PHACTR3, PKIA, PLD1, PRDM5, PRSS1, PRUNE2, PYGM, RAMP3, RASD1, RASGRF1, RASGRP1, RASL11A, RBM11, RBM20, RBP7, RCAN3, RCN1, RGMA, RIMS2, RLN2, RNF43, RORC, S100A7, S100A7A, S100A8, S100A9, SCIN, SELENOP, SEMA3D, SEMA5A, SERPINA1, SHC4, SIGLEC6, SLC14A1, SLC44A4, SLC6A14, SLFN5, SLITRK4, SLITRK6, SRARP, STC1, STON1, STOX2, STRA6, SULF1, SYCP1, SYCP2, TFF3, TGFB2, TGM2, THRB, TLR2, TM4SF1, TMEM158, TMSB15A, TNS4, TOX3, TRPM6, TSPAN5, UNC13A, UPK3A, UPP1, WNT4, ZDHHC22, ZNF469, ZNF704, ZNF827, ZNF835

Column: NIHMS846927-supplement-S_Table_1.xlsx-Sheet1-Unnamed_1
Caption: between the two methods. We identified 220 significant DEGs in common with both platforms (**Table S1**)
Genes (214): A2M, ABCA1, ABCA4, ABCG2, ADAM23, ADAMTSL3, ADCY5, ADD3, ADGRD1, ADGRL4, AGR3, AKR1C3, AMOT, AQP3, ARHGAP24, ASCL1, ASIP, ATOH8, BAMBI, BIRC3, BMF, BRINP3, BST2, BTG3, C3, CA8, CALCR, CAPS, CCDC85A, CCL2, CD36, CDH26, CEACAM6, CEMIP, CEND1, CFB, CFL2, CGA, CHRD, CNTNAP2, COL12A1, COL3A1, COXFA4L3, CPS1, CPXM2, CSGALNACT1, CXCR4, CXXC4, CYP1A1, CYP26A1, CYP4X1, CYRIA, DCLK1, DGKG, DIO2, DOCK10, DPF3, EFNA5, EGR1, EHD2, ELOVL2, ENTPD8, EPHA3, EPHA7, FAM149A, FGF13, FHOD3, FOS, FSCN1, FSTL4, FYB2, FZD8, GJA1, GJA3, GJB2, GLI1, GLRA3, GPC6, GPR161, GPR162, GRAMD2A, GUCY1A2, HCK, HDAC9, HMCN1, HMGCLL1, HOXB3, HOXD8, HRH1, HYCC1, ID4, IFI27L2, IL20RA, IL32, INHA, IRS2, ITGA6, ITGB8, JAKMIP2, KCNK2, KCNS3, KLF7, KLHDC7B, KLK11, KLK8, KRT2, LAMB1, LAMP3, LCN2, LHFPL2, LIMCH1, LRFN5, LRG1, LRRC4C, LTB, LXN, LY6D, MAB21L4, MAOB, MARK1, MID1, MMP16, MST1R, MYCN, NCAM2, NECTIN3, NEXMIF, NKAIN1, NMNAT2, NOD2, NPNT, NR3C1, NR4A3, NRXN3, NUPR1, ODAD2, OLFML2A, OLFML3, P2RY6, PAH, PARP8, PCDH10, PCDH17, PCDH7, PCDH9, PDLIM3, PGR, PHACTR3, PKIA, PLD1, PRDM5, PRSS1, PRUNE2, PYGM, RAMP3, RASD1, RASGRF1, RASGRP1, RASL11A, RBM11, RBM20, RBP7, RCAN3, RCN1, RGMA, RIMS2, RLN2, RNF43, RORC, S100A7, S100A7A, S100A8, S100A9, SCIN, SELENOP, SEMA3D, SEMA5A, SERPINA1, SHC4, SIGLEC6, SLC14A1, SLC44A4, SLFN5, SLITRK4, SLITRK6, SRARP, STC1, STON1, STOX2, STRA6, SULF1, SYCP1, SYCP2, TFF3, TGFB2, TGM2, THRB, TLR2, TM4SF1, TMEM158, TMSB15A, TNS4, TOX3, TRPM6, TSPAN5, UNC13A, UPK3A, UPP1, WNT4, ZDHHC22, ZNF469, ZNF704, ZNF827, ZNF835
